Paper: PMC1847699 (part 2 of 2)
Source: Rummagene, which extracts columns of genes from supplementary tables. Genes are given as human symbols even where the study used another organism, and not in the table's order.

Column: pcbi.0030063.st001.xls-ProstateCell-Unnamed_1
Genes (1361): AARS1, ABCD3, ABI1, ABL1, ACAA1, ACADVL, ACBD3, ACLY, ACOT13, ACP2, ACSL1, ACSM1, ACSM3, ACTA1, ACTB, ACTG1, ACTG2, ACTN1, ACTN4, ACTR2, ACTR3, ADAR, ADD1, ADM, ADNP, ADRB2, AEBP1, AFF1, AGL, AGR2, AHCYL1, AHNAK, AHSA1, AKR1A1, AKT1, ALCAM, ALDH1A3, ALDH5A1, ALDOA, ALG8, ALOX15B, AMD1, AMOTL2, ANK3, ANP32A, ANP32B, ANXA1, ANXA3, ANXA4, ANXA5, ANXA7, AP2M1, AP2S1, AP3D1, AP3S1, APEX1, APLP2, APOD, APOE, AQP3, ARCN1, ARF1, ARF4, ARF6, ARFGEF1, ARFIP2, ARHGAP1, ARHGDIA, ARHGEF7, ARID5A, ARID5B, ARPC1B, ARPC2, ARPC3, ARPC5, ASAH1, ASMTL, ATF3, ATF4, ATIC, ATP11B, ATP13A3, ATP1B3, ATP2A2, ATP2C1, ATP5F1A, ATP5F1C, ATP5F1D, ATP5MC3, ATP5MF, ATP5MJ, ATP5PD, ATP5PF, ATP5PO, ATP6AP1, ATP6AP2, ATP6V0B, ATP6V0C, ATP6V0E1, ATP6V0E2, ATP6V1A, ATP6V1B2, ATP6V1G1, ATP8A1, ATR, ATXN10, ATXN2, AUH, AZIN1, B2M, BACH1, BASP1, BAX, BBX, BCAP31, BCAT2, BCL6, BCLAF1, BDKRB2, BECN1, BEX4, BHLHE40, BLCAP, BLOC1S1, BLTP1, BLVRB, BNIP3L, BOLA2, BPTF, BRD2, BRD3, BRD8, BSG, BTBD3, BTF3, BTG1, BTG2, BUB3, C1D, C1QB, C1QBP, C1S, C5orf15, CADM1, CALCOCO2, CALD1, CALM1, CALM2, CALU, CAMK1, CAMKK2, CANX, CAP1, CAPN1, CAPN2, CAPNS1, CAPZA1, CAPZB, CASC3, CASP4, CAT, CBX1, CBX3, CBX6, CBX7, CCL2, CCL3, CCN1, CCN2, CCND1, CCNG2, CCNI, CCT2, CCT3, CCT5, CCT6A, CCT7, CCT8, CD151, CD164, CD24, CD2AP, CD44, CD47, CD59, CD63, CD74, CD9, CD99, CDH1, CDKN1A, CDS1, CDV3, CEACAM1, CEBPB, CEBPD, CELF2, CFDP1, CFL1, CHMP2A, CHN2, CIB1, CIRBP, CITED2, CLASP2, CLDN3, CLDN4, CLDN7, CLDN8, CLIC1, CLIC4, CLINT1, CLK1, CLSTN1, CLTB, CNBP, CNIH1, CNN1, CNN3, CNPY2, COASY, COBL, COL15A1, COL16A1, COL1A2, COL3A1, COL4A1, COL4A2, COL6A2, COL6A3, COMT, COPA, COPB1, COPB2, COPE, COPS5, COX17, COX4I1, COX5A, COX5B, COX6A1, COX6B1, COX6C, COX7A2L, COX7B, COX7C, CPSF1, CREB3L2, CREM, CRIM1, CRIP1, CRYZ, CSNK1A1, CSNK1D, CSNK1E, CSNK2B, CSRP1, CSTB, CTBP1, CTBP2, CTCF, CTDNEP1, CTDSP2, CTNNA1, CTNNB1, CTNND1, CTSD, CTSH, CTSL, CTTN, CUX2, CXADR, CXCL2, CXCL8, CXCR4, CYB5A, CYB5R3, CYC1, CYCS, CYFIP1, CYP1B1, CYTH1, DAAM1, DAD1, DAG1, DAP, DAP3, DAZAP2, DCTD, DDIT4, DDOST, DDT, DDX1, DDX17, DDX21, DDX3X, DDX3Y, DDX5, DEAF1, DECR1, DEGS1, DEK, DES, DGKZ, DHCR24, DHRS3, DHRS7, DHX15, DICER1, DLG5, DNAJA1, DNAJB1, DOCK4, DPM1, DPP4, DPYSL2, DSP, DST, DUSP1, DUSP3, DUSP5, DUSP6, DUT, DYNC1H1, DYNC1I2, DYNLL1, DYNLT1, DYNLT3, DYRK1A, EBNA1BP2, ECH1, ECHS1, ECI1, EDRF1, EED, EEF1A1, EEF1A2, EEF1B2, EEF1D, EEF1G, EEF2, EFCAB14, EFNA1, EFNB2, EGR2, EGR3, EIF1, EIF1AX, EIF3B, EIF3C, EIF3D, EIF3E, EIF3F, EIF3G, EIF3H, EIF3I, EIF3K, EIF3M, EIF4A1, EIF4A2, EIF4A3, EIF4B, EIF4G1, EIF4G2, EIF4H, EIF5, ELOB, ELOC, ELOVL5, EMP1, EMP2, ENO1, ENSA, ENTPD6, EPCAM, EPS15, ERBB3, ERCC1, ERG, ERGIC3, ERH, ERP29, ESD, ETF1, ETFA, ETFB, ETS2, EZR, F3, FAAH, FABP5, FAM120A, FAM171A1, FARSA, FASN, FAU, FBL, FBLN1, FBP1, FBXO21, FBXO9, FBXW11, FCGRT, FDPS, FERMT2, FGFR1, FHL2, FKBP1A, FKBP2, FLII, FLNA, FLNB, FN1, FNTA, FOS, FOSB, FOXA1, FOXF1, FOXJ3, FOXN3, FOXO1, FOXO3, FTH1, FTL, FUBP1, FUCA1, FUS, G3BP2, GABARAP, GABARAPL1, GABARAPL2, GADD45B, GADD45G, GALC, GALNT1, GANAB, GAPDH, GAS6, GATA2, GCSH, GDF15, GDI2, GEM, GJA1, GLO1, GLOD4, GLT8D1, GLUL, GNA11, GNAS, GNB1, GNB2, GNE, GNG5, GNL1, GOLGA2, GOSR1, GOT2, GPI, GPNMB, GPRC5A, GPX1, GPX4, GRHPR, GRN, GRSF1, GSN, GSTO1, GTF2A2, GTF3A, GTF3C1, GUCY1A1, GUK1, GUSB, GYG1, H1-0, H1-10, H1-2, H2AC18, H2AC6, H2AZ1, H2AZ2, H2BC13, H2BC14, H2BC15, H2BC21, H3-3A, H3-3B, H4C3, HACD2, HADHA, HADHB, HAX1, HBEGF, HBP1, HCFC1, HDAC2, HDGF, HDLBP, HEBP2, HERPUD1, HES1, HGD, HINT1, HIPK1, HLA-A, HLA-DPA1, HLA-DPB1, HLA-DRA, HLA-E, HLA-F, HLA-G, HMG20B, HMGB2, HMGN1, HNRNPA0, HNRNPA1, HNRNPA2B1, HNRNPA3, HNRNPAB, HNRNPC, HNRNPH1, HNRNPH3, HNRNPK, HNRNPM, HNRNPR, HOMEZ, HOXB13, HPN, HSBP1, HSD17B4, HSP90AA1, HSP90AB1, HSPA1A, HSPA5, HSPA8, HSPA9, HSPB1, HSPD1, HSPE1, HSPG2, HTRA1, HUWE1, IARS1, IARS2, ID1, ID3, IDH1, IDH3B, IDI1, IER2, IER3, IFI30, IFITM3, IFNGR1, IFNGR2, IFRD1, IFT25, IGBP1, IGFBP2, IGFBP4, IGFBP5, IGFBP6, IGFBP7, IK, IL10RB, IL1R1, IL6, IL6ST, ILF3, ILK, IMPDH2, ING1, INHBB, INSIG1, IQGAP1, IQGAP2, IRAK1, ISCU, ITGA6, ITGB1, ITGB5, ITM2B, ITPR1, ITSN2, JAK1, JCHAIN, JTB, JUN, JUNB, JUND, KARS1, KAT6A, KDELR1, KDELR2, KDM3A, KDM6B, KHDRBS1, KIAA0232, KIDINS220, KIF5C, KIFBP, KLC1, KLF10, KLF6, KLF9, KLHL21, KLK2, KLK3, KRT10, KRT18, KRT19, KRT7, KRT8, LAMA5, LAMP1, LAMP2, LAMTOR5, LAPTM4A, LAPTM4B, LAPTM5, LARP4B, LASP1, LBR, LCP1, LDHA, LDLR, LEPR, LGALS1, LGMN, LITAF, LMAN2, LMNA, LPCAT3, LPP, LRBA, LRIG1, LRPAP1, LRRFIP1, LSM14A, LSM3, LSM7, LSR, LTA4H, LTN1, LUC7L3, LYPLA1, LYSET, MACF1, MACROH2A1, MAEA, MAFF, MAGED1, MAGED2, MALT1, MAN2B2, MAOA, MAP1LC3B, MAP3K5, MAPK1IP1L, MAPRE1, MARCKS, MARCKSL1, MARF1, MBNL1, MCFD2, MCL1, MCM6, MDK, MECP2, MED13, MED13L, MEF2A, MGMT, MGRN1, MGST2, MGST3, MIB1, MICU2, MIF, MLEC, MOAP1, MORF4L2, MPC2, MPG, MRFAP1L1, MRPL23, MRPL3, MRPL40, MRPS12, MRPS18B, MSMO1, MSN, MT1A, MT1B, MT1E, MT1F, MT1H, MT1X, MTA1, MTCP1, MTDH, MTMR3, MXI1, MYC, MYCBP2, MYDGF, MYH11, MYH9, MYL9, MYLK, NAAA, NACA, NADK, NAMPT, NAP1L1, NAP1L4, NARS1, NBN, NCKAP1, NCOA2, NCOA4, NCOR2, NDRG1, NDUFA1, NDUFA2, NDUFA5, NDUFAB1, NDUFB1, NDUFB5, NDUFB7, NDUFB8, NDUFC1, NDUFS8, NDUFV1, NDUFV2, NEDD4L, NFATC3, NFE2L1, NFE2L2, NFIB, NFIL3, NFKB1, NFKBIA, NHP2, NIPSNAP2, NME1, NME2, NME3, NME4, NNMT, NOLC1, NONO, NOTCH3, NPC2, NPEPPS, NPM1, NPRL2, NPTN, NR2F2, NR4A1, NR4A2, NR4A3, NRDC, NRIP1, NSA2, NUCB2, NUCLEOLIN, NUMA1, NXF1, OAT, OAZ1, OCRL, ODC1, OGA, OGT, OS9, OTUD4, P2RX4, P4HB, PABPC1, PABPC4, PAFAH1B1, PAICS, PAM, PAPSS1, PARK7, PARP1, PBX3, PCBD1, PCBP1, PCBP2, PCCB, PCMT1, PDCD6, PDE4B, PDIA3, PDIA4, PDIA5, PDLIM1, PDLIM3, PDLIM5, PDXK, PDZRN3, PER2, PEX7, PFDN5, PFKP, PFN1, PFN2, PGK1, PGM1, PGM3, PGRMC1, PGRMC2, PHB2, PHF8, PHKB, PHLDA2, PHYH, PICALM, PIEZO1, PIKFYVE, PIN1, PITRM1, PJA2, PLA2G7, PLAT, PLEKHB2, PLPP1, PLPP3, PLSCR1, PLXNB2, PNISR, PNN, POLD2, POLR2B, POLR2F, POLR2H, POLR2I, POLR2L, POSTN, PPIA, PPIB, PPM1H, PPP1CA, PPP1CC, PPP1R12A, PPP1R12B, PPP1R15A, PPP1R7, PPP2CB, PPP2R1A, PPT1, PPWD1, PRDX1, PRDX2, PRDX3, PRDX4, PRDX6, PRKAR1A, PRKCD, PRKCI, PRMT1, PRMT2, PRNP, PRPSAP1, PRRC2C, PRSS23, PRUNE2, PSAP, PSMA2, PSMA3, PSMA4, PSMB1, PSMB10, PSMB2, PSMB3, PSMB4, PSMB5, PSMB7, PSMC1, PSMC2, PSMC3, PSMC5, PSMC6, PSMD1, PSMD11, PSMD3, PSMD4, PSMD8, PSME1, PSME2, PTBP1, PTGES3, PTGS2, PTMA, PTN, PTOV1, PTP4A2, PTPA, PTPN11, PTPN12, PTPRF, PTPRK, PTPRM, PTPRN2, PTS, PTTG1IP, PUF60, PURA, PYGB, RAB11A, RAB13, RAB14, RAB1A, RAB2A, RAB5A, RAB8A, RAB9A, RABAC1, RABGAP1, RABGGTB, RAC1, RACK1, RAD21, RAD23A, RAF1, RALBP1, RALGAPA1, RALY, RAMP1, RAN, RAP1B, RAPGEF2, RBCK1, RBL2, RBM14, RBM3, RBM39, RBM4, RBM5, RBM6, RBMS1, RBMX, RBPJ, RCAN1, RCN1, RDH11, REEP5, RER1, RERE, RGL2, RGS1, RGS10, RGS2, RHEB, RHOA, RHOB, RHOC, RIDA, RIN2, RNASE1, RND3, RNF11, RNF13, RNF44, RNF6, RNH1, RNPS1, RO60, RPA1, RPL10, RPL10A, RPL11, RPL12, RPL13, RPL14, RPL15, RPL17, RPL18, RPL19, RPL21, RPL22, RPL23, RPL23A, RPL24, RPL27, RPL28, RPL29, RPL3, RPL30, RPL31, RPL32, RPL35, RPL36A, RPL36AL, RPL37, RPL38, RPL4, RPL5, RPL6, RPL7, RPL8, RPL9, RPLP0, RPLP1, RPLP2, RPN1, RPS10, RPS11, RPS12, RPS13, RPS14, RPS15, RPS15A, RPS16, RPS17, RPS18, RPS19, RPS2, RPS23, RPS24, RPS25, RPS27A, RPS3, RPS3A, RPS4X, RPS4Y1, RPS5, RPS6, RPS7, RPS8, RPS9, RRAGA, RRBP1, RRP1B, RSRP1, RTCB, RTL8C, RTN4, RYBP, S100A10, S100A11, SACM1L, SAFB, SAFB2, SAP18, SARAF, SAT1, SBNO2, SC5D, SCCPDH, SCP2, SCRN1, SDCBP, SDHA, SDHB, SDHC, SDHD, SEC11A, SEC13, SEC16A, SEC23A, SEC24B, SEC61B, SEC61G, SEC62, SEC63, SELE, SELENOW, SEMA3C, SERBP1, SERINC1, SERINC3, SERP1, SERPINB6, SERPINE1, SET, SF3B2, SFPQ, SFRP1, SGTA, SH3BGR, SH3BGRL, SH3YL1, SHC1, SIM2, SIVA1, SKP1, SLC25A1, SLC25A3, SLC25A4, SLC25A6, SLC2A3, SLC30A9, SLC35A3, SLC35E2B, SLC39A6, SLC39A7, SLC4A4, SLIT2, SMAD4, SMARCA1, SMARCA4, SMC5, SMPD1, SMTN, SNRNP200, SNRNP70, SNRPA, SNRPB, SNRPD2, SNRPE, SNRPG, SNTB2, SNX3, SOD1, SON, SORBS2, SORD, SORL1, SOX4, SOX9, SP3, SPAG7, SPARC, SPARCL1, SPCS2, SPINT2, SPOP, SPP1, SPTLC1, SPTSSA, SQSTM1, SRF, SRP14, SRP19, SRP54, SRP9, SRPRA, SRRM1, SRSF1, SRSF11, SRSF2, SRSF3, SRSF4, SRSF5, SRSF6, SRSF7, SRSF9, SSB, SSBP1, SSR2, SSR4, ST13, ST14, ST6GAL1, STARD7, STAT1, STAT3, STAU1, STEAP1, STK24, STK39, STOML2, STRAP, STX16, SUB1, SUMO1, SUMO2, SURF1, SUSD6, SYNCRIP, SYNGR2, SYPL1, TAB2, TACC1, TACSTD2, TAF10, TAF7, TALDO1, TAOK3, TAPBP, TARDBP, TARS1, TAX1BP1, TBC1D8, TBCA, TBCB, TCEA1, TCEAL1, TCEAL4, TCP1, TDP2, TENT4A, TFF1, TFRC, TGFBI, TGFBR2, TGM2, THUMPD1, TIA1, TIAL1, TIMP1, TKT, TLE5, TLK1, TLN1, TM4SF1, TM7SF2, TM9SF2, TMBIM6, TMED10, TMED2, TMED3, TMED5, TMED9, TMEM123, TMEM131, TMEM147, TMEM47, TMEM59, TMPRSS2, TMSB10, TNC, TNFAIP2, TNFAIP3, TNFSF10, TNPO1, TOB1, TOMM20, TOMM70, TOP2B, TOR1AIP1, TPM1, TPM2, TPT1, TRA2A, TRA2B, TRAM1, TRAP1, TRIB2, TRIM28, TRIM44, TRPV6, TSC22D1, TSPAN1, TSPAN3, TSPO, TSPYL2, TSPYL5, TTC3, TUBA1A, TUBA1B, TUBB3, TUFM, TUG1, TUSC3, TWF1, TXN, TXNIP, TXNL4A, TYROBP, U2AF1, UAP1, UBA1, UBA2, UBA3, UBB, UBC, UBE2D2, UBE2I, UBE2J1, UBE2L3, UBE2M, UBE2N, UBE4A, UBQLN2, UBR4, UBR5, UBXN4, UFD1, UGCG, UGDH, UGP2, UNC13B, UPF3A, UQCR11, UQCRB, UQCRC1, UQCRC2, UQCRFS1, UQCRH, URI1, USP22, USP33, USP34, USP6, USP7, USP9X, UTP18, UTP3, VAMP3, VAMP8, VAPA, VBP1, VDAC1, VDAC2, VDAC3, VEGFA, VEGFB, VIM, VPS26A, VTI1B, VWF, WASHC4, WBP1L, WBP2, WDR1, WEE1, WSB1, WSB2, WWC1, WWP1, WWTR1, XBP1, XPA, XPO1, XPO7, XRCC5, YBX1, YBX3, YIF1A, YIPF1, YIPF3, YME1L1, YTHDC1, YWHAB, YWHAE, YWHAH, YWHAQ, YWHAZ, YY1, ZBTB16, ZBTB18, ZBTB20, ZC3H15, ZFAND5, ZFP36, ZFP36L2, ZFR, ZHX2, ZMIZ1, ZMYND11, ZNF146, ZNF217, ZNF24, ZNF384, ZNF451, ZNF91
